Paper: PMC9298950
Source: Rummagene, which extracts columns of genes from supplementary tables. Genes are given as human symbols even where the study used another organism, and not in the table's order.

Column: NYAS-1509-23-s001.docx-0-
Caption: Supplementary File 1. Search strategies used for the different literature databases  Click here for additional data file
Genes (18): RPS20 RPS26 RPS24 RPS5 RPS28 RPS27 RPS15 RPS23 RPS29 RPS16 RPS25 RPS18 FAU RPS17 RPS21 RPS19 RPS13 PSMD1
